Paper: PMC11746905
Gene lists read by software from the paper's tables and supplementary files (Rummagene). Names were converted to human gene symbols, whatever the organism studied; row order is not kept.

Column: fgene-15-1451150.nxml-TABLE_3-Gene
Genes (8): GRIN2D, KCNC1, ROBO1, DLGAP1, ADCY3, EPB41L5, KCNG3, GABRB3
